Paper: PMC10049518
Gene lists read by software from the paper's tables and supplementary files (Rummagene). Names were converted to human gene symbols, whatever the organism studied; row order is not kept.

Column: ijms-24-05349.nxml--Gene
Caption: of β-catenin [38,39,40]. Furthermore, Xwnt5A, -4, and -11 can exert additional effects [41,42]. In **Table 1**  Effects of WNTs on canonical and non-canonical Wnt signaling in cancer; + activating effect reported, - inhibiting effect reported, * no effects reportedWNT1WNT2WNT2BWNT3WNT3AWNT4WNT5AWNT5BWNT6WNT7AWNT7BWNT8AWNT8BWNT9AWNT9BWNT10AWNT10BWNT11WNT16
Genes (19): WNT1 WNT10A WNT10B WNT11 WNT16 WNT2 WNT2B WNT3 WNT3A WNT4 WNT5A WNT5B WNT6 WNT7A WNT7B WNT8A WNT8B WNT9A WNT9B
